Paper: PMC7434719
Source: Rummagene, which extracts columns of genes from supplementary tables. Genes are given as human symbols even where the study used another organism, and not in the table's order.

Column: 11882_2020_Article_958.nxml--Gene
Caption: expression levels and distribution positions of several mucins are still unclear, such as MUC6, MUC**1**  Mucus type, mucin, main tissue expression of 8 mucin genesMUC1MUC2MUC3MUC4MUC5ACMUC5BMUC6MUC7MUC8
Genes (8): MUC1, MUC2, MUC4, MUC5AC, MUC5B, MUC6, MUC7, MUC8
